Gene lists read by software from the paper's tables and supplementary files (Rummagene). Names were converted to human gene symbols, whatever the organism studied; row order is not kept.

Genes (487): ABCF2, ABI2, ACIN1, ADAM12, ADAM15, AEBP1, AFMID, AGA, AGO3, AHDC1, AKR1C3, AKT1S1, ALAS1, ALDH16A1, ALG3, ALKBH5, AMMECR1L, AQP4, ARHGEF1, ASF1B, ATF5, ATF7, ATG101, ATP5MK, ATP5PO, ATXN3, AUP1, AXL, B4GALT4, BAD, BASP1, BCAR1, BCAR3, BCL2L1, BCORL1, BEND7, BFAR, BMP1, BOD1, BPHL, BPNT1, BRD3, BRWD3, BTBD7, BTF3L4, C11orf24, C11orf68, C18orf32, C1orf56, C8orf82, CACNB1, CAMK1D, CAPNS1, CAPRIN1, CARM1, CARS2, CASK, CBARP, CBLB, CCDC90B, CCND1, CCNG1, CCNY, CCT3, CCZ1, CDC20, CDIP1, CDK5, CEP250, CERK, CHLSN, CHP1, CISD1, CITED4, CIZ1, CKAP2L, CKAP5, CLDN1, CLIC1, CLIC4, CLTA, CMIP, CNOT12, COLGALT1, COMMD10, COPA, COPG1, COPRS, CRBN, CREBL2, CRIP1, CRISPLD2, CSNK1E, CWC15, CX3CL1, CYFIP1, DAP, DARS1, DBN1, DBNL, DCAF8, DCN, DCTN1, DDX10, DDX39B, DDX5, DDX50, DHRS1, DHRS12, DLG1, DNM2, DPP7, DSEL, DUS1L, DUSP1, DUSP23, DYNLT1, EAPP, EEF1A1, EFCAB14, EHBP1L1, EHD1, EIF1B, EIF3M, EIF4B, ELK3, EMILIN1, ENOSF1, ENPP2, ERO1B, ESD, ESYT2, ETV6, EXOSC10, EXOSC3, EXOSC9, FAM185A, FBXL17, FBXL3, FBXL4, FLNA, FLNB, FOXP4, FRMD4A, FRMD8, FUCA2, FXYD5, FYN, GABARAPL1, GDAP1, GHITM, GLIS3, GLMP, GLOD4, GNPTAB, GOPC, GPNMB, GPRIN1, GRINA, GSDMB, GSTM3, GTF2A1, GTF3A, GYG1, HDGF, HDLBP, HEBP1, HIBADH, HMG20B, HMGN1, HPS4, HSPB1, HSPB7, HYAL2, IER3, IFI44L, IFI6, IFT54, IMPDH2, INO80, INO80E, INPP4A, IRF1, ITGA11, ITGA3, ITGB5, ITM2A, JPT2, KDM4A, KDSR, KIAA0040, KIAA0232, KIAA1143, KIF13A, KLF2, KLHDC2, KMT2B, KPNA4, KXD1, LACTB2, LAMA5, LAMTOR5, LANCL2, LARP1, LGALS1, LGALS8, LGMN, LIG3, LIMS1, LITAF, LMNB2, LPIN1, LRRC57, LTBP1, LTBP2, LTBP4, LTV1, LYPLA1, LYPLA2, LYRM1, MAD2L2, MAP3K12, MAP3K2, MCRIP1, MDH2, MED30, MEMO1, METTL26, METTL5, METTL9, MITF, MKNK2, MLLT11, MLXIP, MMP24OS, MOB1A, MRPL13, MRPL22, MRPL24, MRPL34, MRPS14, MSC, MSI2, MSTO1, MTCH1, MTDH, MTMR2, MTX1, MYD88, MYEOV, MYL6, MYL6B, NACC1, NARF, NBN, NCAPG2, NCLN, NDUFA8, NECAP2, NECTIN2, NEDD4, NES, NFS1, NGLY1, NIT2, NLRP1, NMT1, NOTCH2, NPIPA5, NR1H2, NR2C2, NSD2, NUBP2, NXPH4, OAS2, OAS3, OLFM2, P3H1, P4HB, PALMD, PAN2, PANK2, PAPSS1, PARL, PBLD, PCGF1, PCNA, PDCD6, PDE12, PDE4DIP, PDHA1, PDP1, PDRG1, PEBP1, PFDN6, PFKL, PFKP, PGM2, PHLDA2, PICALM, PKD1, PLEC, PLPP3, PLSCR3, PLSCR4, PLXNA3, PNKP, PNPLA6, POGLUT1, POLE, POLG, POU2F2, PPIL4, PPIP5K2, PPP1CC, PPP2R2D, PPP4C, PPP4R1, PPP6C, PRELID3B, PRPS1, PSKH1, PSMA1, PSMA3, PSMD1, PSMD11, PTAR1, PTBP1, PTDSS1, PTGER2, PTPA, PTPN12, PTPN9, PTPRF, PUF60, PUM2, QSOX1, RAB11A, RAB12, RAB18, RAB22A, RAB23, RAB5IF, RABGGTB, RAD1, RAD51C, RALGAPA1, RAVER1, RBAK, RBX1, RDH11, RDX, RELL1, RERE, RPGRIP1L, RPL10A, RPL13A, RPL17, RPL22L1, RPL23, RPL3, RPL5, RPL7A, RPS4X, RPTOR, RRAGC, RRAS, RUVBL2, RWDD2B, SASH1, SATB1, SCAMP4, SCARB1, SCP2, SDAD1, SEC16A, SEC22C, SEC61A1, SEC63, SEMA7A, SERF2, SERPINB9, SF3A1, SGMS1, SH3BP5, SIVA1, SLC30A6, SLC30A7, SLC39A11, SLC39A3, SLC52A2, SLC66A3, SLC6A9, SLC9D1, SMARCD3, SMURF1, SNAPC2, SND1, SNRPA, SNRPB, SNRPF, SNX17, SPA17, SPATS2L, SPG21, SPHK1, SPRED1, SPRYD4, SPTSSA, SREK1, SRSF4, STAC, STAU1, STX18, SUCO, SUPT5H, SWAP70, SYF2, TEX261, TGFB1, THBS2, TICAM2, TIPARP, TK1, TLN1, TM7SF3, TMCC1, TMEM120A, TMEM131, TMEM134, TMEM184B, TMEM231, TMEM258, TMEM259, TMEM45A, TMEM50A, TMEM80, TMEM87A, TOX, TPGS1, TPT1, TRABD, TRAF7, TRIO, TRIP10, TRPM7, TSLIG3C, TSPAN4, TTC1, TTLL3, TTLL7, TUBB2A, TUSC2, UBE2H, UBE3C, UFM1, UHRF1, ULK2, USB1, USP11, USP24, USP48, VAMP8, VAPB, VASH1, VCP, VCPIP1, VDAC3, VGLL3, VMA12, WASF1, WDR45, WIPF2, XPOT, XTBD1, ZCRB1, ZFAND5, ZNF148, ZNF317, ZNF358, ZNF384, ZNF44, ZNF445, ZNF585B, ZNF614, ZNF746, ZNF836
Column: jitc-13-12-s005.xlsx-Sheet1-Gene

Paper: PMC12718601
